Paper: PMC9714120 (part 2 of 2)
Source: Rummagene, which extracts columns of genes from supplementary tables. Genes are given as human symbols even where the study used another organism, and not in the table's order.

Column: 13578_2022_928_MOESM2_ESM.xlsx-Neuron_proteins-GeneName
Genes (1750): AARS1 AASS ABCB8 ABTB1 ACACA ACACB ACADVL ACAP1 ACAP2 ACAT1 ACAT2 ACLY ACO2 ACSL3 ACTA1 ACTA2 ACTB ACTBL2 ACTL6A ACTN1 ACTN3 ACTN4 ACTR1A ACTR2 ACTR3 ADAMTS13 ADAMTS9 ADAMTSL1 ADCY9 ADGB ADH5 ADRM1 AFG2A AGPS AHCTF1 AHCY AK9 AKAP1 AKAP12 AKAP13 AKAP9 AKR1A1 AKR1B1 AKR7A2 AKT1 ALB ALDH18A1 ALDH1A1 ALDH1B1 ALDH1L1 ALDH1L2 ALDH2 ALDH9A1 ALDOA ALDOB ALDOC AMOT ANAPC1 ANK2 ANK3 ANKFY1 ANKLE2 ANKRD11 ANKRD12 ANKRD18A ANKRD27 ANKRD36 ANKRD36B ANKRD36C ANKRD52 ANKRD6 ANKRD62 ANP32B ANXA1 ANXA2 ANXA4 ANXA5 ANXA6 AP1B1 AP1G1 AP2A1 AP2B1 AP2M1 AP3B1 AP3B2 APC APC2 APEX1 APMAP APOE APPL1 APRT ARCN1 ARHGAP21 ARHGAP23 ARHGAP31 ARHGAP45 ARHGDIA ARHGEF19 ARHGEF28 ARHGEF4 ARID1A ARID1B ARL3 ARL8A ARL8B ARPC1B ARPC2 ARPC3 ARPC4-TTLL3 ARPC5 ARPP21 ASAH1 ASAP2 ASAP3 ASCC3 ASH1L ASNS ASPH ASPSCR1 ASXL3 ATAD2B ATF7IP ATIC ATL1 ATM ATP10B ATP1A1 ATP1A2 ATP1A3 ATP1A4 ATP2A1 ATP2A3 ATP2B1 ATP2B4 ATP4A ATP5F1A ATP5F1B ATP5F1C ATP5F1D ATP5MF-PTCD1 ATP5MG ATP5PB ATP5PD ATP5PO ATP6V0A1 ATP6V1A ATP6V1B2 ATP8B1 ATP8B3 ATP9B ATR ATRX AURKA BACH1 BANF1 BASP1 BAZ2B BBOF1 BBS7 BCAT1 BCL9L BCLAF1 BCOR BDH2 BDP1 BGN BIRC6 BLMH BLTP1 BLTP3B BLVRA BOD1L1 BRCA1 BRCA2 BRD10 BRD7 BRIP1 BSN BUB1B BZW1 C1QBP C2CD3 CABP5 CACNA2D3 CACYBP CALB2 CALD1 CALML3 CALR CALU CAND1 CANX CAP1 CAPN1 CAPN2 CAPN8 CAPRIN2 CAPZA1 CAPZA2 CARD11 CARD14 CARM1 CASKIN2 CAST CAT CBR1 CBR3 CBX3 CBX5 CCAR2 CCDC136 CCDC14 CCDC150 CCDC154 CCDC157 CCDC171 CCDC180 CCDC39 CCDC43 CCDC47 CCDC7 CCDC73 CCDC88A CCT2 CCT3 CCT4 CCT6A CCT6B CCT7 CCT8 CDC42 CDC42BPB CDH2 CDH9 CDK13 CDK14 CDK17 CDK20 CDK3 CDK6 CDKN2AIP CDYL CEMIP CEMIP2 CENPE CENPF CEP128 CEP164 CEP170 CEP250 CEP350 CEP95 CFAP43 CFAP69 CFAP74 CFL1 CGN CHD2 CHD3 CHD6 CHD8 CHD9 CHDH CHGB CIC CILK1 CIRBP CIT CKAP4 CKAP5 CKB CLASP1 CLCC1 CLIC1 CLIC4 CLMN CLTA CLTC CLTCL1 CMPK1 CNBP CNDP2 CNN3 CNOT1 CNOT10 CNOT12 CNP CNTNAP4 CNTRL COL11A1 COL12A1 COL14A1 COL16A1 COL18A1 COL1A1 COL1A2 COL24A1 COL2A1 COL3A1 COL4A1 COL4A2 COL4A5 COL5A1 COL5A2 COL6A1 COL6A2 COL6A3 COL6A6 COLGALT1 COPA COPB1 COPB2 COPG1 COPG2 CORO1B CORO1C COTL1 COX4I1 COX6B1 CPD CPNE3 CPNE4 CPSF3 CPSF6 CRABP1 CRABP2 CREBBP CRKL CRMP1 CROCC CROCC2 CRYAA CRYAB CRYBA1 CRYBA4 CRYBB1 CRYBB2 CRYBB3 CRYBG3 CRYGS CSE1L CSPP1 CSRP2 CTNNA1 CTNNA2 CTNNA3 CTNNAL1 CTSB CTSC CTSD CTSV CTTN CUL4A CXADR CYB5R3 CYFIP2 CYP1B1 CYP51A1 DAAM2 DAG1 DAP3 DARS1 DBN1 DCLK1 DCTN1 DDAH2 DDB1 DDOST DDX21 DDX39B DDX3X DDX3Y DDX50 DDX6 DDX60 DDX60L DECR1 DES DGKD DHCR7 DHTKD1 DHX15 DHX16 DHX32 DHX38 DHX9 DICER1 DIP2B DIS3L DIS3L2 DKC1 DLC1 DLG5 DLST DMD DMXL2 DNA2 DNAAF4 DNAH10 DNAH12 DNAH14 DNAH17 DNAH2 DNAH3 DNAH5 DNAH9 DNAJA1 DNAJA2 DNAJB4 DNAJC10 DNAJC13 DNAJC7 DNHD1 DNM1L DNM2 DNM3 DNMT1 DNMT3B DOCK10 DOCK2 DOCK3 DOCK5 DOCK7 DOCK8 DOT1L DPYS DPYSL2 DPYSL3 DPYSL5 DST DSTN DUS3L DYNC1H1 DYNC1I2 DYNC1LI1 DYNC1LI2 DYNC2H1 DZIP1L ECHS1 ECT2L EDC4 EDIL3 EEF1A1 EEF1A2 EEF1AKMT1 EEF1B2 EEF1G EEF2 EFCAB5 EFTUD2 EHBP1 EHD3 EIF2AK2 EIF2D EIF2S1 EIF2S2 EIF2S3 EIF3A EIF3B EIF3F EIF3I EIF4A1 EIF4A3 EIF4G1 EIF4H EIF5 EIF5A EIF5A2 EIF6 ELAPOR1 ELAVL1 ELL2 ELMO1 EMILIN1 EML5 EML6 ENO1 ENO2 EP400 EPB41L2 EPB41L3 EPHB1 EPN1 EPN3 EPRS1 EPS8 ERBB4 ERC2 ERCC6L2 ERGIC1 ERLIN1 ERO1A ERP44 ESCO1 ESD ESPL1 ESRP2 ESYT1 ETFB EVPL EWSR1 EXD3 EZR F8 FABP5 FABP7 FAF2 FAM114A1 FAM120A FAM135A FAM135B FAM13A FAM184A FAM186B FAM20A FAM81B FANCA FANCI FARP2 FASN FASTKD2 FASTKD4 FAT1 FAT2 FBLN1 FBLN2 FBN1 FBN2 FCHSD2 FER FERMT2 FGD6 FGFR1 FH FHAD1 FHOD1 FKBP10 FKBP3 FKBP4 FKBP9 FLII FLNA FLNB FLNC FLT1 FLT3 FLT4 FMR1 FN1 FNDC3A FRMD5 FSCN1 FUBP3 FYCO1 FYN G3BP1 G3BP2 G6PD GAA GAK GALNT2 GANAB GAP43 GAPDH GAPDHS GARNL3 GART GBP1 GCC2 GCN1 GDI1 GDI2 GFAP GFPT1 GGH GGN GK2 GLB1 GLDC GLG1 GLI1 GLIPR2 GLO1 GLRX3 GLS GLUD1 GLUD2 GMIP GMPPA GMPS GNA11 GNA12 GNA13 GNA14 GNAI1 GNAI2 GNAI3 GNAL GNAO1 GNAS GNAT1 GNB2 GNG12 GNPTAB GOLGA1 GOLGA2 GOLGA4 GOLGB1 GORASP2 GOT1 GOT2 GPC4 GPC6 GPI GPX8 GRAMD4 GREB1 GRHPR GRM3 GRN GSDME GSK3B GSN GSTM3 GSTM5 GSTO1 GSTP1 GTF2I GTF3C1 H1-10 H1-3 H1-5 H1-6 H2AC21 H2AC6 H2BC13 H2BC3 H3-4 H3C15 H4C1 HADH HADHA HADHB HARS1 HDGF HDGFL2 HDLBP HEATR1 HEATR5A HEG1 HERC1 HERC2 HERC3 HFM1 HIBADH HINT1 HK1 HK3 HLA-A HLCS HM13 HMCN2 HMGA2 HMGB1 HMGB2 HMGCS1 HMGN2 HNRNPA0 HNRNPA1 HNRNPA1L2 HNRNPA2B1 HNRNPA3 HNRNPAB HNRNPC HNRNPCL1 HNRNPD HNRNPDL HNRNPF HNRNPH1 HNRNPH2 HNRNPH3 HNRNPK HNRNPL HNRNPLL HNRNPM HNRNPR HNRNPU HOOK3 HP1BP3 HPX HSD17B10 HSP90AA1 HSP90AB1 HSP90B1 HSPA12A HSPA14 HSPA1A HSPA2 HSPA4 HSPA5 HSPA6 HSPA8 HSPA9 HSPB1 HSPD1 HSPE1 HSPG2 HSPH1 HTRA1 HUWE1 HYDIN HYOU1 IARS1 ICE2 IDE IDH1 IDH2 IDI1 IFI16 IFITM2 IFT122 IFT172 IGF2BP1 IGF2BP3 IGF2R IGFBP7 IGHMBP2 IGSF10 IKBIP IL16 ILDR2 ILF3 IMMT INA INS INS-IGF2 INTS1 INTS8 IPO7 IPO8 IPO9 IQGAP1 IRAG2 ISYNA1 ITGA6 ITGA7 ITGAV ITGB1 ITGB4 ITGB5 ITIH1 ITSN1 ITSN2 JUP KALRN KANSL3 KARS1 KATNAL2 KCTD12 KCTD13 KCTD19 KCTD3 KDM2B KDM3B KDM5A KDM5B KDM5C KDM5D KDR KEAP1 KHDRBS1 KHNYN KHSRP KIAA0586 KIAA1217 KIAA1328 KIAA1614 KIF1A KIF1C KIF20A KIF20B KIF3C KIF5B KIF5C KIF7 KIF9 KIFC1 KIFC3 KIT KLC2 KMT2A KMT2C KMT2D KMT2E KPNA2 KPNA3 KPNA4 KPNA6 KPNB1 KRT1 KRT10 KRT14 KRT15 KRT16 KRT18 KRT19 KRT2 KRT27 KRT3 KRT31 KRT32 KRT4 KRT5 KRT6B KRT7 KRT71 KRT72 KRT73 KRT75 KRT76 KRT77 KRT79 KRT8 KRT80 KRT84 KRT9 KTN1 L1TD1 LACTB LAMA3 LAMB3 LAMC1 LAMP1 LAMP2 LAP3 LARP1 LARS1 LATS1 LCP1 LDHA LDHAL6B LDHB LDHC LGALS1 LGALS3BP LGMN LIMA1 LIN28A LMAN1 LMAN2 LMNA LMNB1 LMNB2 LOC400499 LONP1 LOX LOXL2 LRBA LRCH1 LRP1 LRPPRC LRRC17 LRRC47 LRRC59 LRRC70 LRRD1 LRRFIP2 LRRIQ1 LRRK2 LTA4H LTBP1 LTN1 LUZP1 LXN LYN LYST LZTS2 MACF1 MACROH2A1 MAD1L1 MADD MAN2A2 MAN2B1 MAN2C1 MAP1B MAP1S MAP2 MAP2K2 MAP3K11 MAP4 MAP9 MAPK1 MAPK15 MAPKBP1 MAPRE1 MARCKS MARCKSL1 MAST1 MAST3 MAT2A MATR3 MAZ MCF2L MCM4 MCM6 MCM7 MDH1 MDH2 MEST MFAP2 MGA MICAL2 MICAL3 MIF MLH3 MMP14 MMS19 MOGS MOV10L1 MPRIP MPST MRC2 MROH7 MRTO4 MSN MT-CO2 MTCH2 MTOR MTPN MUCL3 MVP MX2 MXRA5 MYADM MYCBP2 MYH1 MYH10 MYH11 MYH13 MYH14 MYH2 MYH3 MYH4 MYH6 MYH7 MYH7B MYH8 MYH9 MYL1 MYL12A MYL2 MYL6 MYL9 MYLK MYLK2 MYO1C MYO1F MYO3A MYO5A MYO5B MYO5C MYO7B MYO9A MYOF MYPN N4BP2 NACA NAE1 NARS1 NASP NAT10 NAV3 NBAS NBEAL2 NBPF19 NBR1 NCAPD2 NCLN NCOA5 NCOR1 NDUFA9 NDUFAB1 NEB NEBL NEFH NEFL NEK10 NES NEXMIF NF1 NIBAN2 NIN NIPSNAP1 NLRC5 NLRX1 NME1 NME8 NNMT NNT NONO NOP56 NOP58 NPAT NPC2 NPHP3 NPM1 NRDE2 NRXN1 NSD1 NSD2 NSF NSFL1C NSMCE3 NUBP1 NUCB2 NUCKS1 NUCLEOLIN NUDC NUDT21 NUGGC NUMA1 NUP155 NUP205 NUP98 NUTF2 NVL OAT OBSL1 ODAD4 OPA1 OSBPL1A OSBPL5 OSBPL8 OTUB1 OVCH1 P3H1 P3H3 P4HA1 P4HA2 P4HB PA2G4 PABPC1L PABPC1L2A PABPC3 PABPC4 PABPC5 PACC1 PAFAH1B1 PAFAH1B2 PALLD PALM3 PAPSS1 PARK7 PARP1 PASK PATJ PAX6 PC PCBP1 PCCA PCDHGA5 PCDHGC3 PCDHGC4 PCDHGC5 PCLO PCNA PCNX2 PCOLCE PDAP1 PDCD4 PDCD6IP PDE1C PDE2A PDE4B PDE4C PDE6B PDGFRA PDGFRB PDIA3 PDIA4 PDIA5 PDIA6 PDK2 PDLIM1 PDLIM4 PDLIM5 PDLIM7 PDS5A PEA15 PEBP1 PEPD PFAS PFKL PFKM PFKP PFN1 PGAM1 PGAM2 PGAP1 PGD PGGHG PGK1 PGK2 PGLS PGM1 PGM2 PGRMC1 PGRMC2 PHACTR4 PHB1 PHB2 PHF3 PHF5A PHGDH PHKB PHLDB1 PHLDB3 PHPT1 PICALM PICK1 PIK3CB PITRM1 PIWIL1 PIWIL4 PKD1 PKD2L1 PKLR PKM PKN1 PLA2G6 PLAA PLCB1 PLCB4 PLCD3 PLCG1 PLD3 PLEC PLEKHG1 PLEKHG2 PLEKHH2 PLOD1 PLOD2 PLOD3 PLS1 PLS3 PLXNA1 PLXNA2 PLXNB2 PLXND1 PMPCB PMS1 PNP POC1B PODXL POFUT1 POFUT2 POGLUT3 POGZ POLE POLI POLR2A POR POSTN POTEF POTEI POTEJ PPA1 PPA2 PPFIA1 PPFIA3 PPFIBP1 PPFIBP2 PPIA PPIAL4A PPIB PPIP5K2 PPP1CB PPP1R12A PPP1R13B PPP1R13L PPP2R1A PPP2R2B PRC1 PRDX1 PRDX2 PRDX3 PRDX4 PRDX5 PRDX6 PRKAR1A PRKDC PRKRA PRPF19 PRPF6 PRPF8 PRPH PRPS1 PRPSAP1 PRR14L PRRC2B PSAP PSAT1 PSD3 PSD4 PSMA1 PSMA3 PSMA5 PSMA7 PSMB1 PSMB2 PSMB3 PSMB4 PSMB5 PSMB6 PSMB7 PSMC1 PSMC2 PSMC3 PSMC4 PSMC5 PSMD11 PSMD12 PSMD14 PSMD2 PSMD3 PSMD5 PSMD6 PSME1 PSPC1 PTBP1 PTBP3 PTGIS PTK2B PTK7 PTMA PTPN12 PTPN23 PTPRE PTPRF PTPRS PUF60 PUS10 PXDN PXN PYGB PYGM QPRT R3HDM1 RAB10 RAB11A RAB11B RAB12 RAB14 RAB1A RAB2A RAB2B RAB31 RAB33B RAB35 RAB39A RAB39B RAB3GAP1 RAB43 RAB4A RAB5A RAB5C RAB6A RAB6B RAB7A RABEP1 RAC1 RACK1 RAD23B RAD50 RAD54B RAF1 RAI14 RALGPS2 RALYL RAN RANBP2 RANBP6 RAP1B RAPGEF2 RARS1 RASA3 RBBP4 RBM12B RBM14 RBM25 RBM3 RBMXL2 RBMXL3 RBP1 RC3H2 RCC2 RCN1 RCN3 RCOR3 RDX RECQL5 REPS1 RET REV1 REV3L RFC1 RGS22 RGS3 RHOA RHOG RIC8A RICTOR RIMS1 RNF40 RNH1 RNPEP RO60 ROBO1 RPL10A RPL10L RPL11 RPL12 RPL13 RPL13A RPL14 RPL15 RPL18 RPL21 RPL22 RPL23 RPL26L1 RPL27 RPL27A RPL29 RPL3 RPL30 RPL31 RPL32 RPL34 RPL35 RPL36AL RPL4 RPL5 RPL6 RPL7 RPL7A RPL8 RPLP0 RPLP1 RPLP2 RPN1 RPN2 RPS11 RPS12 RPS13 RPS14 RPS15A RPS16 RPS18 RPS19 RPS2 RPS23 RPS24 RPS25 RPS27 RPS27A RPS27L RPS28 RPS29 RPS3 RPS3A RPS4X RPS4Y1 RPS4Y2 RPS5 RPS6 RPS6KA2 RPS6KA3 RPS6KA5 RPS7 RPS8 RPS9 RPSA RRAS RRBP1 RREB1 RRP12 RSF1 RSU1 RTCB RTN4 RTRAF RTTN RUVBL1 RUVBL2 RXRA RXRB RYR1 S100A10 S100A11 S100A13 SAMD9L SAR1A SAR1B SARM1 SART1 SART3 SASH1 SBF2 SCLT1 SCP2 SCRN1 SEC22B SEC23B SEC24D SEC31A SEC31B SEC61A2 SEC61B SEMA3F SEMA4B SENP6 SEPTIN8 SERBP1 SERPINB9 SERPINE2 SERPINH1 SET SETSIP SEZ6 SF3A1 SF3A3 SF3B1 SF3B3 SFI1 SFPQ SFXN1 SGO2 SH2D3C SH3BGRL SH3BGRL3 SH3KBP1 SHMT1 SHMT2 SIPA1L3 SKIC2 SKIC3 SLC12A1 SLC1A5 SLC25A1 SLC25A24 SLC25A3 SLC25A4 SLC25A5 SLC3A2 SLC6A15 SLFN11 SLMAP SMARCC1 SMC1A SMC4 SMCHD1 SMG1 SMG6 SMG9 SND1 SNRNP200 SNRNP70 SNRPD1 SNRPD2 SNRPD3 SNRPF SNRPN SNX25 SNX31 SOD1 SORT1 SP100 SPAG5 SPARC SPATA17 SPATA31F1 SPCS3 SPECC1 SPEF2 SPEG SPEN SPG11 SPTA1 SPTAN1 SPTB SPTBN1 SPTBN2 SRM SRP54 SRP68 SRP72 SRRM2 SRRT SRSF1 SRSF3 SRSF4 SRSF6 SRSF7 SRSF8 SRSF9 SSB SSBP1 SSR4 SSRP1 STARD9 STIP1 STMN1 STOML2 STRAP STRBP STT3A SUB1 SUCLG2 SUGT1 SULF1 SUMO2 SUMO3 SUPT16H SWT1 SYBU SYNCRIP SYNE2 SYNJ2 SYNM SYTL2 SZT2 TACC1 TAF15 TAGLN TAGLN2 TAGLN3 TALDO1 TANC2 TAOK1 TARDBP TARS1 TASOR2 TBC1D1 TBC1D23 TBC1D5 TBC1D9B TCEAL3 TCF12 TCF20 TCOF1 TCP1 TECR TEKT2 TENT5D TES TF TFRC TG TGFBI TGM2 THBS1 THBS2 THOC2 THSD4 THY1 TIMP3 TKT TLN1 TLN2 TM9SF2 TMED10 TMED2 TMED9 TMEM43 TMEM94 TMOD3 TMPO TMSB4X TMX1 TNC TNIK TNPO1 TNRC18 TNRC6A TNS3 TOGARAM2 TOMM40L TOP1 TOP2A TOP2B TOP3A TOP3B TOR1AIP1 TOR1AIP2 TP53BP1 TPI1 TPM1 TPM2 TPM3 TPM4 TPP1 TPR TRAP1 TRDMT1 TRIM2 TRIM28 TRIM37 TRIO TRIOBP TRIP11 TRIP12 TRPM4 TRPM6 TRPS1 TSC2 TSLIG3A TTBK2 TTC21A TTC23 TTC3 TTLL4 TTYH2 TUBA1B TUBAL3 TUBB TUBB1 TUBB2A TUBB2B TUBB3 TUBB4B TUBB6 TUBGCP3 TUFM TULP1 TWF1 TXN TXNDC12 TXNDC17 TXNDC5 U2AF1 UAP1 UBA1 UBA52 UBA6 UBE2I UBE2L3 UBE2NL UBE4B UBQLN2 UBR1 UBR4 UBR5 UCHL1 UGDH UGGT1 UGP2 UNC13B UNC13C UNC13D UPF1 UQCRC1 UQCRC2 URGCP USO1 USP1 USP14 USP24 USP27X USP28 USP31 USP34 USP36 USP48 USP5 USP54 USP7 USP8 UTRN VAPA VAPB VARS1 VASP VAT1 VCAN VCL VCP VDAC1 VDAC2 VDAC3 VEZT VIM VPS13C VPS13D VPS18 VPS35 VWA3B WARS1 WDFY3 WDR1 WDR19 WDR35 WDR59 WDR7 WDR75 WNK2 WWC2 WWP2 XIRP2 XPO1 XRCC5 XRCC6 XRN2 XRRA1 YBX1 YBX3 YEATS2 YTHDC2 YWHAB YWHAE YWHAG YWHAH YWHAQ YWHAZ ZBTB21 ZBTB38 ZEB2 ZFYVE16 ZGRF1 ZNF106 ZNF112 ZNF142 ZNF224 ZNF347 ZNF354B ZNF445 ZNF516 ZNF532 ZNF573 ZNF583 ZNF614 ZNF638 ZNF646 ZNF813 ZNF814 ZNF91 ZNFX1 ZYX ZZEF1

Column: 13578_2022_928_MOESM2_ESM.xlsx-Organoid_proteins-GeneName
Genes (2124): AARS1 AARS2 AARSD1 AASDHPPT ABAT ABCA13 ABCA4 ABCA7 ABCE1 ABCF1 ABHD10 ABHD11 ABHD12 ABI2 ACAA1 ACAA2 ACACA ACACB ACADM ACADVL ACAT1 ACAT2 ACIN1 ACLY ACO1 ACO2 ACOT13 ACOT7 ACOX1 ACP1 ACSL4 ACTA1 ACTA2 ACTB ACTBL2 ACTL6A ACTN1 ACTN2 ACTN3 ACTN4 ACTR1A ACTR1B ACTR2 ACTR3 ACTR3B ACYP1 ADAR ADD1 ADD2 ADD3 ADGB ADGRG1 ADH5 ADK ADNP ADPRS ADRM1 ADSS2 AFDN AFG3L2 AGBL3 AGK AGPS AHCTF1 AHCY AHCYL1 AHCYL2 AIFM1 AIMP1 AIMP2 AIP AK1 AK2 AK3 AKAP12 AKAP13 AKAP6 AKAP8L AKAP9 AKR1A1 AKR1B1 AKR1B15 AKR7A2 ALB ALCAM ALDH18A1 ALDH1A1 ALDH1B1 ALDH2 ALDH3A2 ALDH4A1 ALDH5A1 ALDH6A1 ALDH7A1 ALDH9A1 ALDOA ALDOC ALKBH5 ALMS1 ALPL AMPH ANK1 ANK2 ANK3 ANKFY1 ANKLE2 ANKRD12 ANKRD30B ANKRD35 ANKRD36 ANKRD36C ANKS1B ANP32A ANP32B ANP32E ANXA1 ANXA11 ANXA2 ANXA3 ANXA4 ANXA5 ANXA6 ANXA7 AP1B1 AP2A1 AP2B1 APEH APEX1 API5 APMAP APOA1 APOB APOE APOO APP ARF1 ARF4 ARF5 ARFGAP2 ARFGEF1 ARFIP1 ARHGAP1 ARHGDIA ARHGEF5 ARHGEF6 ARHGEF7 ARL3 ARL6IP4 ARL8B ARMC1 ARMC10 ARMCX3 ARPC1A ARPC2 ARPC4 ARPC4-TTLL3 ARSB ASAH1 ASH1L ASMTL ASPH ASPM ASXL1 ATAD1 ATAD3A ATAD3B ATAD3C ATAT1 ATG16L2 ATG2B ATIC ATL2 ATM ATP13A1 ATP1A1 ATP1A2 ATP1A3 ATP1A4 ATP1B1 ATP1B3 ATP2A2 ATP2B1 ATP2B3 ATP2B4 ATP4A ATP5F1A ATP5F1B ATP5F1C ATP5F1D ATP5MG ATP5MK ATP5PD ATP5PO ATP6V0A2 ATP6V0D1 ATP6V1A ATP6V1B1 ATP6V1B2 ATP6V1C1 ATP6V1E1 ATP6V1H ATR ATXN10 ATXN2L AVIL BAG6 BAIAP2 BANF1 BASP1 BAX BAZ1B BAZ2B BCAP31 BCAT1 BCKDHA BCL2L13 BCLAF1 BDH2 BDP1 BEND3 BICRA BIN1 BIRC6 BLK BLMH BLTP1 BLTP3A BLTP3B BLVRA BLVRB BOD1L1 BPHL BPNT2 BPTF BRCA1 BRD3 BRD4 BSG BSN BTF3 BTF3L4 BUB1 BUB3 BZW1 BZW2 C12orf60 C1QBP C1orf167 CA2 CAB39 CAB39L CACNA1A CACNA2D1 CACNA2D2 CACYBP CALB1 CALB2 CALD1 CALM1 CALML3 CALR CALU CAMK2A CAMK2B CAMK2D CAMKV CAND1 CAND2 CANX CAP1 CAP2 CAPN2 CAPRIN1 CAPZA1 CAPZA2 CAPZB CARS1 CASK CASKIN1 CAT CBR1 CBX3 CBX5 CCAR1 CCAR2 CCDC124 CCDC150 CCDC171 CCDC18 CCDC22 CCDC47 CCDC50 CCDC6 CCDC66 CCDC88A CCDC88B CCDC88C CCT2 CCT3 CCT4 CCT5 CCT6A CCT6B CCT7 CCT8 CD163 CD163L1 CD200 CD2BP2 CD47 CDC37 CDC42 CDC42BPA CDC42EP4 CDC5L CDH2 CDH23 CDHR1 CDK11B CDK12 CDK13 CDK5RAP2 CDK5RAP3 CDKAL1 CELF1 CEMIP CEMIP2 CENPE CENPF CENPV CEP112 CEP128 CEP164 CEP170 CEP170B CEP250 CEP290 CEP295 CEP350 CFAP57 CFAP65 CFAP74 CFDP1 CFL1 CFL2 CGN CGNL1 CHAMP1 CHD9 CHERP CHID1 CHMP4B CHMP5 CHTOP CIAPIN1 CIRBP CIT CKAP4 CKAP5 CKB CKM CKMT1A CLASP1 CLASP2 CLGN CLIC1 CLIC4 CLIC6 CLINT1 CLIP2 CLMN CLSTN2 CLTC CLTCL1 CLU CMBL CMPK1 CMYA5 CNDP2 CNGA3 CNN2 CNN3 CNOT12 CNP CNPY3 CNPY4 CNTFR CNTLN CNTN1 CNTN2 CNTRL COG4 COL11A2 COL12A1 COL1A1 COL1A2 COL3A1 COL5A2 COL6A1 COL6A2 COL6A3 COL7A1 COMT COPA COPB1 COPB2 COPE COPG1 COPG2 COPS2 COPS4 CORO1B CORO1C COTL1 COX4I1 CPAP CPE CPNE1 CPNE3 CPNE5 CPNE7 CPNE9 CPOX CPSF6 CPSF7 CPT2 CPVL CRABP1 CRABP2 CRK CRKL CRMP1 CROCC CRYBB1 CRYBG3 CRYL1 CRYZ CS CSDE1 CSE1L CSNK2A1 CSNK2A2 CSPP1 CSTF1 CSTF2T CTBP1 CTBP2 CTNNA1 CTNNA2 CTNNA3 CTNNB1 CTNND1 CTNND2 CTPS1 CTPS2 CTSB CTSC CTSD CTTN CTTNBP2 CTTNBP2NL CUL3 CUL4A CUL4B CUL5 CUTA CXADR CYB5B CYB5R1 CYB5R3 CYC1 CYCS CYRIB DAG1 DARS1 DAZAP1 DBN1 DBNL DBT DCD DCLK1 DCLK2 DCTN1 DCTN2 DCTN4 DCTN5 DCTN6 DCX DCXR DDAH1 DDAH2 DDB1 DDOST DDRGK1 DDX1 DDX17 DDX18 DDX21 DDX23 DDX39A DDX39B DDX3Y DDX42 DDX5 DDX6 DECR1 DEK DENND2A DENND4C DES DFFA DHX15 DHX9 DLAT DLD DLG2 DLG5 DLGAP5 DLST DMBT1 DMD DNAH1 DNAH10 DNAH14 DNAH17 DNAH3 DNAH5 DNAH7 DNAH9 DNAJA1 DNAJA2 DNAJA3 DNAJB1 DNAJB11 DNAJC10 DNAJC13 DNAJC3 DNAJC5 DNAJC7 DNAJC8 DNAJC9 DNHD1 DNM1 DNM1L DNM2 DNM3 DNPH1 DNTTIP2 DOCK1 DOCK4 DOCK7 DOT1L DPP3 DPYS DPYSL2 DPYSL3 DPYSL4 DPYSL5 DSP DST DSTN DTD1 DUT DYNC1H1 DYNC1I2 DYNC1LI1 DYNC1LI2 DYNC2H1 DYNLL1 DYNLL2 EBNA1BP2 ECH1 ECHDC1 ECHS1 ECI1 ECI2 ECT2L EDC4 EDIL3 EEA1 EEF1A1 EEF1A2 EEF1D EEF1G EEF2 EFHC2 EFHD2 EFNB1 EFNB3 EFTUD2 EHD3 EIF2AK2 EIF2B5 EIF2S2 EIF2S3B EIF3A EIF3B EIF3C EIF3D EIF3E EIF3H EIF3I EIF3J EIF3K EIF3M EIF4A1 EIF4A2 EIF4A3 EIF4E EIF4G1 EIF4G2 EIF4G3 EIF4H EIF5 EIF5A EIF5A2 EIF5B EIF6 ELAVL1 ELAVL2 ELAVL3 EMC2 EMD ENAH ENDOD1 ENO1 ENO2 ENO3 EPB41 EPB41L1 EPB41L3 EPN1 EPRS1 EPS15L1 ERC1 ERC2 ERCC6L2 ERGIC1 ERLIN1 ERLIN2 ERO1A ERP29 ERP44 ESD ESRP1 ESRP2 ETFA ETFB EWSR1 EXD2 EZH2 EZR F8 FABP1 FABP5 FABP7 FAF2 FAH FAHD1 FAM184A FARP2 FARSA FARSB FASN FAT4 FBL FBLL1 FBLN1 FBXO2 FDFT1 FDXR FEN1 FGB FGFBP3 FH FHAD1 FHL1 FIGNL1 FKBP3 FKBP4 FKBP8 FLNA FLNB FLNC FN1 FN3K FNBP1L FNTA FSCN1 FSD1L FTH1 FTL FTSJ3 FUBP1 FUBP3 FUCA1 FUS FXR1 FXR2 FXYD6 FYCO1 FYTTD1 G3BP1 G3BP2 G6PD GAA GALC GALE GALK1 GANAB GAP43 GAPDH GART GATD3 GBF1 GCA GCC2 GDI1 GDI2 GDPD1 GET3 GFAP GGH GIGYF2 GLG1 GLO1 GLOD4 GLRX3 GLUD1 GLUD2 GLUL GMFB GMPS GNA13 GNAI1 GNAI2 GNAI3 GNAO1 GNAQ GNAS GNAT1 GNAT3 GNB1 GNB2 GNG12 GNG2 GNS GOLGA1 GOLGA2 GOLGA3 GOLGA4 GOLGB1 GORASP2 GOT1 GOT2 GPC1 GPC2 GPC4 GPC6 GPD2 GPI GPM6A GPR179 GPS1 GPSM1 GPSM2 GRB2 GRHPR GRIPAP1 GRPEL1 GRSF1 GSN GSPT1 GSR GSS GSTA2 GSTA3 GSTA4 GSTK1 GSTM1 GSTM2 GSTM3 GSTO1 GSTP1 GTF2B GTF2I GTF2IRD2B GUSB H1-0 H1-10 H1-2 H1-3 H1-4 H1-5 H2AC1 H2AC20 H2AC21 H2AC6 H2AX H2AZ2 H2BC13 H2BC3 H3-3A H3-4 H3C1 H3C15 H4C1 HADH HADHA HADHB HAGH HARS1 HARS2 HDAC2 HDGF HDGFL2 HDGFL3 HDHD2 HDHD5 HDLBP HEATR5B HEBP1 HERC1 HERC2 HEXA HEXB HGS HIBADH HIBCH HIP1 HK1 HK2 HK3 HKDC1 HLA-A HLA-B HMCN2 HMGA2 HMGB1 HMGB2 HMGB3 HMGCL HMGCS1 HNRNPA0 HNRNPA1 HNRNPA1L2 HNRNPA2B1 HNRNPA3 HNRNPAB HNRNPC HNRNPCL1 HNRNPD HNRNPDL HNRNPF HNRNPH1 HNRNPH2 HNRNPH3 HNRNPK HNRNPL HNRNPM HNRNPR HNRNPU HNRNPUL1 HNRNPUL2 HOOK1 HOOK3 HP1BP3 HPCA HPCAL4 HPF1 HPRT1 HRAS HSD17B10 HSDL2 HSP90AA1 HSP90AB1 HSP90B1 HSPA1A HSPA2 HSPA4 HSPA4L HSPA5 HSPA6 HSPA8 HSPA9 HSPB1 HSPBP1 HSPD1 HSPE1 HSPH1 HTATSF1 HTT HYDIN HYOU1 IARS1 IARS2 IDH1 IDH2 IDH3A IDI1 IDS IFT27 IGF2BP1 IGF2BP2 IGF2BP3 IGLON5 IGSF9B IK ILF2 ILF3 IMMT IMPA1 IMPDH2 INA INPPL1 INSYN2A IPO5 IPO7 IQGAP1 IRF2BPL IRGQ ISLR2 ISOC1 IST1 ISYNA1 ITCH ITGA6 ITGAV ITGAX ITGB1 ITGB4 ITGB8 ITM2B ITSN1 ITSN2 JAM2 JAM3 JUP KANK3 KARS1 KASH5 KATNAL1 KATNAL2 KCTD12 KDM5A KHDRBS1 KHSRP KIAA1217 KIAA1671 KIDINS220 KIF13B KIF14 KIF1A KIF20B KIF27 KIF2A KIF3B KIF5A KIF5B KIF5C KIF6 KIN KLC1 KLC2 KLC4 KLHL7 KMT2A KMT2C KMT2D KNL1 KPNA1 KPNA3 KPNA4 KPNB1 KRAS KRT1 KRT10 KRT13 KRT14 KRT15 KRT16 KRT17 KRT18 KRT19 KRT2 KRT20 KRT28 KRT3 KRT4 KRT5 KRT6B KRT7 KRT71 KRT75 KRT76 KRT77 KRT8 KRT80 KRT9 KTN1 L1CAM LACTB2 LAMA5 LAMB1 LAMB2 LAMC1 LAMP1 LAMP2 LAMTOR1 LAP3 LARP4B LARS1 LASP1 LCORL LDHA LDHB LDHC LETM1 LGALS1 LGALS3BP LHPP LIG3 LIMA1 LIN28B LMAN1 LMAN2 LMAN2L LMNA LMNB1 LMNB2 LMO7 LOC400499 LONP1 LRBA LRP1 LRPPRC LRRC1 LRRC40 LRRC47 LRRC4B LRRC59 LRRC9 LRRCC1 LRRFIP1 LRRFIP2 LSAMP LSM14A LSM14B LTA4H LTN1 LUC7L LUC7L2 LUC7L3 LUM LUZP1 LYPLAL1 LZTFL1 M6PR MACF1 MACROD1 MACROH2A1 MACROH2A2 MAG MAGED2 MAGOHB MAN2A2 MAN2B1 MANF MAP1B MAP1LC3A MAP1S MAP2 MAP2K1 MAP2K4 MAP3K10 MAP3K14 MAP3K15 MAP3K20 MAP4 MAP6 MAP7D1 MAP7D2 MAPK1 MAPK3 MAPK4 MAPK6 MAPK9 MAPRE1 MAPRE2 MAPRE3 MAPT MARCKS MARCKSL1 MAT2A MATR3 MAVS MBLAC2 MBTPS1 MCAM MCM4 MCM6 MCM7 MDC1 MDH1 MDH2 MDK ME2 MECP2 MESD METAP2 MEX3A MFAP1 MIA3 MIF MINPP1 MIX23 MKI67 MLEC MMAB MME MMUT MOB1B MPDZ MPHOSPH9 MPI MPRIP MPST MPZL1 MRE11 MRPL37 MRTO4 MSH2 MSI1 MSN MT-CO2 MTA2 MTCL1 MTCL3 MTDH MTHFD1 MTOR MUC13 MXRA5 MYBPC2 MYEF2 MYH1 MYH10 MYH11 MYH13 MYH14 MYH15 MYH2 MYH3 MYH7B MYH9 MYL1 MYL12A MYL6 MYL6B MYLK3 MYO15A MYO16 MYO5A MYO5C N4BP1 NAA16 NAA25 NACA NAE1 NAGA NAGLU NAMPT NANS NAP1L1 NAP1L4 NAPA NAPB NARS1 NASP NAV2 NAV3 NAXE NCAM1 NCBP1 NCBP3 NCK1 NCKAP5 NCOA5 NDRG3 NDUFA6 NDUFAB1 NDUFB10 NDUFB11 NDUFB5 NDUFS1 NDUFS2 NDUFS3 NDUFS6 NDUFV1 NDUFV2 NEB NEBL NEDD4L NEFH NEFL NEFM NEK5 NES NFASC NFKBIE NHERF1 NIPSNAP1 NIPSNAP2 NIPSNAP3A NIPSNAP3B NIT1 NIT2 NLN NME1 NONO NOP56 NOP58 NOVA2 NPEPPS NPHP3 NPLOC4 NPM1 NPTN NRAP NRCAM NRXN2 NSD1 NSD2 NSDHL NSF NSFL1C NSMCE3 NSUN2 NT5C1A NTPCR NUCB1 NUCB2 NUCKS1 NUCLEOLIN NUDC NUDCD3 NUDT21 NUDT5 NUMA1 NUP107 NUP50 NUP54 NUP62 NUP98 NUTF2 NVL OAT ODF2 OGA OGDHL OLA1 OPA1 OS9 OTUB1 OXCT1 OXCT2 OXSR1 P3H1 P4HA1 P4HA2 P4HB PA2G4 PABPC1 PABPC1L PABPC3 PABPC4 PABPN1 PAF1 PAFAH1B1 PAFAH1B3 PAICS PAK1 PAK2 PALLD PALM PALS1 PANK4 PANX1 PAPSS1 PARK7 PARP1 PBX2 PBXIP1 PC PCBP1 PCBP2 PCBP3 PCCA PCCB PCDH17 PCDHGA3 PCDHGA5 PCDHGB1 PCLO PCMT1 PCNA PCNP PCNT PCYOX1 PDAP1 PDCD4 PDCD6 PDCD6IP PDCL3 PDE4DIP PDHA1 PDHA2 PDHB PDIA3 PDIA4 PDIA5 PDIA6 PDLIM5 PDS5A PDS5B PDXK PDXP PEA15 PEBP1 PEF1 PER1 PFAS PFDN2 PFDN5 PFKL PFKM PFKP PFN1 PFN2 PGAM1 PGAM2 PGAM5 PGD PGK1 PGK2 PGLS PGM1 PGM3 PGM5 PGP PGRMC1 PGRMC2 PHACTR4 PHB1 PHB2 PHF6 PHGDH PHLDB1 PHPT1 PI4KA PIBF1 PICALM PIK3C2A PIP4K2B PITPNA PITPNB PKLR PKM PKN3 PKP4 PLB1 PLBD2 PLCD1 PLCE1 PLD3 PLEC PLIN2 PLIN3 PLOD1 PLOD3 PLXNA1 PLXNA3 PLXNB2 PLXNC1 PLXND1 PML PMVK PNN PNPLA8 POFUT1 POLB POLD2 POLDIP3 POLG POLR2C POLR3A POR POSTN POTEE POTEF POTEJ PPA1 PPA2 PPAT PPFIA1 PPFIBP1 PPIA PPIAL4A PPIAL4D PPIB PPIG PPM1A PPM1B PPM1G PPME1 PPP1CA PPP1CB PPP1CC PPP1R12A PPP1R12B PPP1R14B PPP1R18 PPP1R7 PPP2CB PPP2R1A PPP2R5C PPP2R5E PPP3CA PPP6R1 PQBP1 PRCP PRDX1 PRDX2 PRDX3 PRDX4 PRDX5 PRDX6 PRKAR2A PRKAR2B PRKCA PRKCSH PRKDC PRKRA PRMT5 PRPF19 PRPF31 PRPF38A PRPF4 PRPF40A PRPF6 PRPH PRPS1 PRPSAP2 PRRC1 PRRC2B PRUNE2 PRXL2A PSAP PSAT1 PSIP1 PSMA1 PSMA2 PSMA3 PSMA4 PSMA5 PSMA6 PSMA7 PSMB1 PSMB2 PSMB3 PSMB4 PSMB5 PSMB6 PSMB7 PSMC1 PSMC2 PSMC3 PSMC4 PSMC5 PSMD10 PSMD11 PSMD12 PSMD13 PSMD14 PSMD2 PSMD4 PSMD5 PSMD7 PSMD9 PSME1 PSME2 PSME4 PSPC1 PTBP1 PTBP2 PTGFRN PTGR2 PTK2 PTK7 PTN PTPA PTPN11 PTPN12 PTPN13 PTPRQ PTPRS PUF60 PURA PURB PXDN PYCR1 PYGB PYGL PYGM PYM1 QDPR QKI QPRT RAB10 RAB11A RAB11B RAB11FIP1 RAB12 RAB14 RAB18 RAB1A RAB21 RAB23 RAB2A RAB2B RAB31 RAB35 RAB3C RAB5A RAB5B RAB5C RAB6A RAB6B RAB7A RABEP1 RABGEF1 RABL3 RAC1 RAC2 RACK1 RAD21 RAD23A RAD23B RAD50 RAI14 RALA RALY RAN RANBP1 RANBP2 RANBP3 RANBP6 RANBP9 RANGAP1 RAP1A RAP1B RAP1GDS1 RAP2B RARS1 RBBP4 RBBP7 RBFOX2 RBM10 RBM12 RBM12B RBM14 RBM25 RBM26 RBM39 RBM4 RBM4B RBM5 RBM8A RBMX RBP1 RBP2 RCC1 RCC2 RCN1 RCN2 RCN3 RCOR1 RCOR2 RDX RECQL5 REST RFC2 RHOA RHOB RHOT1 RHOT2 RHPN2 RIDA RIF1 RIMS2 RIPOR2 RMDN3 RMND1 RNF20 RNH1 RNPS1 RO60 ROCK1 RPA1 RPAP3 RPGRIP1L RPL10 RPL10A RPL11 RPL12 RPL13 RPL13A RPL14 RPL17 RPL18 RPL19 RPL21 RPL22 RPL23 RPL23A RPL24 RPL27 RPL27A RPL29 RPL3 RPL30 RPL31 RPL32 RPL34 RPL35A RPL36 RPL36AL RPL38 RPL3L RPL4 RPL5 RPL6 RPL7 RPL7A RPL8 RPL9 RPLP0 RPLP1 RPLP2 RPN1 RPN2 RPRD1A RPRD1B RPRD2 RPS10 RPS11 RPS12 RPS13 RPS14 RPS15A RPS16 RPS17 RPS18 RPS19 RPS2 RPS20 RPS21 RPS23 RPS25 RPS27A RPS28 RPS3 RPS3A RPS4X RPS4Y1 RPS5 RPS6 RPS6KA3 RPS6KA4 RPS7 RPS8 RPS9 RPSA RRAS RRBP1 RRM1 RRP1B RRS1 RSF1 RTCB RTN1 RTN3 RTN4 RTRAF RUFY1 RUFY2 RUFY3 RUVBL1 RUVBL2 RYR1 RYR2 RYR3 SACS SAE1 SAFB SAFB2 SAMM50 SAP18 SAR1A SAR1B SARM1 SARNP SART1 SART3 SASS6 SCAF11 SCAMP1 SCARB2 SCCPDH SCFD1 SCP2 SCRN1 SDCBP SDF2 SDHB SEC13 SEC22B SEC31A SEC61B SELENBP1 SELENOH SEPTIN11 SEPTIN14 SEPTIN2 SEPTIN3 SEPTIN5 SEPTIN7 SEPTIN9 SERBP1 SERPINB6 SERPINB9 SERPINH1 SETBP1 SETD2 SETSIP SETX SF1 SF3A1 SF3A2 SF3A3 SF3B1 SF3B2 SF3B3 SF3B4 SF3B6 SFN SFPQ SFRP1 SFXN1 SGTA SH3BGRL SH3GL1 SHMT2 SIPA1L1 SIPA1L3 SKP1 SLAIN2 SLC25A1 SLC25A13 SLC25A22 SLC25A24 SLC25A3 SLC25A4 SLC25A5 SLC3A2 SLC44A2 SLK SLMAP SLTM SLU7 SMARCA2 SMARCA4 SMARCB1 SMARCC1 SMARCC2 SMARCD1 SMARCD3 SMARCE1 SMC1A SMC3 SMG1 SMS SNAP25 SNAP91 SND1 SNRNP40 SNRNP70 SNRPA SNRPA1 SNRPB2 SNRPD1 SNRPD2 SNRPD3 SNRPE SNRPN SNW1 SNX1 SNX12 SNX2 SNX3 SNX5 SNX6 SOD1 SOD2 SORBS3 SORD SP100 SPCS3 SPEF2 SPIN1 SPON1 SPTA1 SPTAN1 SPTB SPTBN1 SPTBN2 SPTBN4 SPTBN5 SRC SREK1 SRGAP3 SRM SRP14 SRP54 SRP68 SRP72 SRP9 SRR SRRM2 SRRT SRSF1 SRSF10 SRSF2 SRSF3 SRSF4 SRSF5 SRSF6 SRSF7 SRSF8 SRSF9 SSB SSBP1 SSR1 SSR4 SSRP1 ST13 ST3GAL4 STIP1 STK39 STK4 STMN1 STOML2 STRAP STRBP STRN STRN3 STX12 STX1B STX6 STX7 STXBP1 SUB1 SUCLA2 SUCLG1 SUCLG2 SUGP2 SUGT1 SUMO2 SUN2 SUPT16H SUPT5H SUPT6H SYAP1 SYNCRIP SYNE2 SYNM SZT2 TAB1 TAGLN2 TAGLN3 TALDO1 TAOK1 TARDBP TASOR2 TBC1D2B TBC1D9B TBCB TCEA1 TCERG1 TCF20 TCP1 TENM3 TEP1 TET2 TEX10 TEX15 TF TFAM TFG TG TGFBI THRAP3 THSD7B THUMPD1 THY1 TIAL1 TIAM2 TICRR TIMM44 TIMMDC1 TJP1 TKT TLE1 TLN1 TMED10 TMED4 TMED9 TMEM43 TMF1 TMOD2 TMOD3 TMPO TMX1 TNC TNPO1 TOM1L2 TOMM70 TOP1 TOP2A TOP2B TOR1AIP1 TP53BP1 TPBG TPD52L2 TPI1 TPM1 TPM2 TPM3 TPM4 TPP1 TPPP3 TPR TPX2 TRA2A TRA2B TRAP1 TRAPPC3 TRIM2 TRIM21 TRIM28 TRIM3 TRIOBP TRIP11 TRIP12 TRIP4 TRMT10C TRNT1 TRPM3 TRPM6 TRRAP TSG101 TSLIG3B TST TTBK2 TTC1 TTC3 TTC6 TTLL12 TTYH2 TUBA1B TUBA1C TUBA3C TUBAL3 TUBB TUBB1 TUBB2A TUBB2B TUBB3 TUBB4A TUBB4B TUBB6 TUBB8 TUBG1 TUBG2 TUBGCP3 TUFM TWF2 TXLNA TXN TXNDC11 TXNDC12 TXNDC5 U2AF1 U2AF2 U2SURP UBA1 UBA2 UBA52 UBA6 UBAP2L UBE2I UBE2L3 UBE2M UBE2N UBE2NL UBE2V1 UBE2V2 UBE4A UBLCP1 UBQLN1 UBQLN2 UBQLN4 UBTF UBXN4 UBXN7 UCHL1 UFL1 UGDH UGGT1 UGP2 UHRF1 UNC13B UNC45A UQCRB UQCRC1 UQCRC2 UQCRFS1 UQCRQ USO1 USP11 USP14 USP32 USP34 USP47 USP5 UTRN VANGL2 VAPA VAPB VARS1 VARS2 VASP VAT1 VAT1L VBP1 VCAN VCL VCP VDAC1 VDAC2 VDAC3 VIM VPS13A VPS13B VPS13C VPS13D VPS28 VPS35 VPS4A VRK1 VTI1B VTN VWF WARS1 WDFY3 WDR1 WDR19 WDR35 WDR37 WDR77 WDR82 WWP2 XIRP2 XPNPEP3 XPO1 XPO5 XRCC1 XRCC5 XRCC6 YAP1 YARS1 YBX1 YBX3 YLPM1 YTHDF2 YWHAB YWHAE YWHAG YWHAH YWHAQ YWHAZ ZC3H14 ZC3H15 ZC3H18 ZC3H7B ZC3HAV1 ZCCHC3 ZFHX3 ZFR ZGRF1 ZIM2 ZNF148 ZNF185 ZNF24 ZNF469 ZNF512 ZNF518B ZNF540 ZNF618 ZNF658 ZSCAN29 ZW10 ZYX ZZEF1
